Paper: PMC11907202
Source: Rummagene, which extracts columns of genes from supplementary tables. Genes are given as human symbols even where the study used another organism, and not in the table's order.

Column: CAM4-14-e70659-s001.docx-0-Name
Genes (17): ANKRD1, ASCL2, C2, CHI3L1, DPH2, FCGBP, FOS, FOXRED2, LONRF2, PGC, RARRES1, RGS2, SCGB2A1, SOX21, SST, TFF2, VSIG2
